Paper: PMC7928333
Source: Rummagene, which extracts columns of genes from supplementary tables. Genes are given as human symbols even where the study used another organism, and not in the table's order.

Column: fnins-15-604715.nxml--Gene
Caption: found in the proband. Via the abovementioned filtering method, six homozygous mutations were detected (**Table 2**)  The filtered homozygous mutations of whole exome sequencingLMF2NDUFAF7VPS13ARPUSD1GDPD4DSP
Genes (6): DSP, GDPD4, LMF2, NDUFAF7, RPUSD1, VPS13A
